Paper: PMC11591786
Gene lists read by software from the paper's tables and supplementary files (Rummagene). Names were converted to human gene symbols, whatever the organism studied; row order is not kept.

Column: biomolecules-14-01435.nxml-Table_1-V
Genes (8): EBP SQLE NSDHL DHCR7 CYP51A1 HSD17B7 DHCR24 MSMO1
